Gene lists read by software from the paper's tables and supplementary files (Rummagene). Names were converted to human gene symbols, whatever the organism studied; row order is not kept.

Genes (48): ABRA, ASH1L, BRSK2, BRWD3, CCT6B, CD37, CDK13, CLDN15, COL8A1, DNAAF10, DNAJC18, DOK6, DROSHA, DUS2, EBF3, EEFSEC, ENOSF1, FBN1, FKTN, FRY, FSIP2, GGNBP2, GNG7, GPR137C, GREM1, GRIA4, HNRNPDL, KCNJ16, KLHL7, MTX3, MYO3B, NTN1, PEX13, PGM3, PHLDB2, PPP1R16B, PRKCH, RABGAP1L, RBM33, SCAND3, SEZ6, SHISA9, SLC6A6, ST7, ST8SIA1, STATH, STK10, THEM4
Column: pone.0100676.s001.docx-0-Alternate_Targets
Caption: **Table S1**  Custom designed 78 siRNA duplexes to target potential OTEs of TRCN#40273. The matching nucleotides are color coded red, the remaining siRNA duplex strand is color coded blue.(DOCX)  Click here for additional data file

Paper: PMC4079264
